Paper: PMC12257737
Source: Rummagene, which extracts columns of genes from supplementary tables. Genes are given as human symbols even where the study used another organism, and not in the table's order.

Column: 12864_2025_Article_11865.nxml-Table_3-Within_gene
Genes (17): TMEM248, MAD1L1, CNTNAP5, UNC5D, PCDH9, ERI3, ADGRD1, CTIF, GNG2, CELF4, ARHGEF10L, FAT1, CALN1, SLC15A3, ITGA10, NDUFAF1, BAIAP2L1
